Source: Rummagene, which extracts columns of genes from supplementary tables. Genes are given as human symbols even where the study used another organism, and not in the table's order.

Genes (17): ADGRB1 APLP1 CACNA1B CBFA2T3 COL18A1 COPS2 DLG2 EIF3F FILIP1 FLAD1 KCTD8 KPNA1 OTUD7B PMP2 SLC22A24 XIRP1 ZC3H3
Column: Table_2.docx-0-UCSC_RefGene_Name
Caption: and GWAS, 23 variable DMPs were screened by comparing measurements before and after treatment (**Supplementary Table 2**)  Click here for additional data file

Genes (6): CBFA2T3 COPS2 FLAD1 KPNA1 OTUD7B PMP2
Column: Table_3.xlsx-Sheet1-Unnamed_4
Caption: DMP groups, including cg11537619, cg11181458, cg20369299, cg08464675, cg18129781, cg08331219, and cg08117918 (Figure 3 and **Supplementary Table 3**)  Click here for additional data file

Paper: PMC10264581
